Paper: PMC8130902
Source: Rummagene, which extracts columns of genes from supplementary tables. Genes are given as human symbols even where the study used another organism, and not in the table's order.

Column: v1.xml-TABLE_1-Unnamed_0
Genes (30): SLC1A4, VEGFA, JDP2, ATF3, ASNS, SLC7A5, VLDLR, PCK2, TSC22D3, KLHL24, DDIT3, XBP1, GDF15, CBS, TRIB3, HERPUD1, TUBE1, ATP6V1G2, SLC7A11, ATF4, DDIT4, GPT2, ZNF419, SLC3A2, PSAT1, SESN2, ARRDC3, CHAC1, TXNIP, CEBPG
